Paper: PMC6980740
Gene lists read by software from the paper's tables and supplementary files (Rummagene). Names were converted to human gene symbols, whatever the organism studied; row order is not kept.

Column: v1.xml-Table_2-Gene_symbol
Genes (35): HOXB7, FGF8, HOXB9, HES7, SOX2, TBX6, NANOG, WNT3A, ALDH1A2, FOXC2, WNT5A, UNCX, GAPDH, OLIG3, MEOX1, CDX1, NEUROG2, APOA1, PAX6, ACTB, HOXB3, HOXB5, IHH, MSGN1, PAX3, SOX17, EYA1, POU5F1, TCF15, MESP2, NODAL, GATA6, MPP1, FOXA1, HOXB1
